Paper: PMC13726331
Gene lists read by software from the paper's tables and supplementary files (Rummagene). Names were converted to human gene symbols, whatever the organism studied; row order is not kept.

Column: v1.xml-Table_2-Gene
Genes (7): PTGS2, GPX4, IRF1, SLC7A11, STAT1, ACSL4, GAPDH
